Paper: PMC11489551 (part 1 of 2)
Gene lists read by software from the paper's tables and supplementary files (Rummagene). Names were converted to human gene symbols, whatever the organism studied; row order is not kept.

Column: main.nxml-Table_1-Gene
Genes (25): PALB2, TP53, KEAP1, EP300, MED12, KDM5A, CREBBP, PTPRT, ARID1A, APC, EPHA5, NTRK1, ERBB3, NF1, KDR, PTPRD, FAT1, GRIN2A, MGA, ERBB4, RBM10, KMT2C, ALK, ZFHX3, DOT1L

Column: main.nxml-Table_2-Gene
Genes (5): TP53, PIK3C2G, KMT2C, SMAD4, CTNNB1

Column: mmc1.pdf-4-Unnamed_4; mmc6.pdf-15-Unnamed_4
Genes (5): ALK, MET, MYC, APC, LIMCH1

Column: mmc2.xlsx-cluster_1-gene
Genes (1036): RPL35A, CES2, VAMP8, KGD4, RNASEK, SF3B5, CTSH, C8orf82, MRPS15, RPP25, DPP7, GPAA1, DUSP2, RTL8A, PHPT1, AK1, BACC1, GFUS, ALDH1A1, DYNLL1, NDUFAB1, TLE5, PRDX5, HMGA1, SPRR1A, CEACAM5, EIF3F, PSMB3, CLDN2, RPL10A, S100A4, HNRNPAB, S100A10, SARAF, COX5A, DDRGK1, TMED10, DDOST, NME2, LGALS3BP, BLOC1S1, NR2F6, DCXR, EIF4A1, CALR, REX1BD, SLC25A5, ITGB4, NQO1, CHPF, UQCR10, NDUFB9, HLA-A, TUBB, RPS27L, RPL36A, ALDOC, NAA10, ISOC2, RPS27A, ID1, GTF2H5, PDCD5, PLPP2, NUCLEOLIN, RPL37A, TUBA1C, PRELID1, ATP5F1B, MICOS13, IMP3, PDIA3, SEPHS2, SEC61G, MRPL54, MRPL55, CDK2AP2, LAMTOR4, NDUFA2, LSM5, PITX1, POP7, ANAPC16, MRPS33, RPL31, PRXL2B, ASCL2, SLC25A39, HINT2, PDAP1, CDK2AP1, CYSTM1, JTB, IGFBP2, RPLP2, FTL, RHOC, PSMB4, RNF7, TMEM141, H2AX, UQCRFS1, CLIC1, NDUFC1, MLEC, RPL18, RPL32, TMA7, CSTB, PLAAT3, CHCHD10, PAFAH1B3, EIF6, RPL8, RPS10, CHRAC1, DDA1, IDH3G, MRPS12, ITM2B, SNRPF, BRI3, SPCS1, ASS1, JUNB, FAM3D, MPST, NDUFA8, MZT2B, PSMA7, PPP4C, LAGE3, MRPS16, EMD, ADISSP, RPL15, RPL27, ATP5MC1, MIF, NDUFB3, RPL9, TXN, CLPP, ATP5IF1, CXCL16, IER5, SEC61B, G6PD, CHCHD7, EIF2S2, TMBIM6, SLC6A8, ENO1, C12orf57, PIN4, SLC52A2, RPL4, ATP6V1F, ATP5PD, FKBP1A, ENY2, UBA52, STMP1, VSIG2, POLD4, BANF1, COX7A2, S100P, TMSB4X, POLR2J, ATP5MC2, GTF3C6, IFI27, JUN, ANAPC11, HLA-C, MT1G, CENPB, YDJC, ISG15, PRAP1, PGLS, ANGPTL4, FABP1, SYF2, PKP3, LAMTOR2, RPSA, CMBL, SLC25A6, SLC26A3, C1QBP, RPS2, ERH, EIF1, COX20, CDC42EP5, METRN, RPL35, SAP18, RPS5, GAPDH, SERINC2, YWHAB, NPM1, TM4SF5, APH1A, BUD23, MYDGF, RPL38, ACP1, MRPS26, CARHSP1, APRT, NDUFB1, NDUFS7, CA9, DCTPP1, RPS6, COX4I1, TMED2, KARS1, ATP6AP1, OCIAD2, LDHA, PPP1R16A, C14orf119, DSTN, IDH2, CISD3, NDUFA11, ZNF428, HNRNPA1, CCDC85B, NDUFB4, ATP5PF, SUMO2, DUSP1, GSTP1, RPL17, TRAPPC2L, RAB13, EEF1A1, MYL12A, TRIAP1, RAD23A, TMEM179B, PKM, RPS28, LSM2, CYB5A, ID3, KRT18, RPL7, MRPL57, CD24, KHSRP, RNF181, MT-CYB, CORO1B, RPL13A, NDUFA12, CTSE, GABARAP, OXLD1, RPS3, RPP21, COX7B, ATP5MC3, RPL10, RBM3, NACA, LAMTOR1, TXNDC17, RAB1B, FCGRT, RPL30, FABP5, ETFB, GPI, PROCR, MARCKSL1, S100A6, TBCA, IER3, HOXB7, MIA, COX7A2L, LAMTOR5, RPS27, PRDX2, PSMG4, RPS20, ARHGDIA, MRPL34, MRPL41, MSRB2, C12orf75, SOD1, PCLAF, CD63, DNAJC19, EID1, LAMP1, ZFP36L2, RPL27A, MGAT4B, TOMM7, EMC10, ARLN, H2AZ2, EIF3K, KDELR1, PTTG1, DPM3, CD151, NENF, RASGEF1B, ATP5F1C, PRDX1, NFKBIA, SELENOW, RPS3A, ADH1C, LAPTM4A, P4HB, GRINA, GADD45A, UBE2S, PSMA2, EIF1AX, PODXL2, SUB1, RPL7A, MRPS17, C18orf32, RNASET2, MT1X, PNKD, LSM3, MT1E, COX6C, COX8A, MDH2, CALM1, REEP6, OTUB1, SELENOH, JUND, TOMM40, S100A14, TFF2, CDKN2A, NT5C, FTH1, PRR13, KDELR2, ATP5F1E, NDUFS3, CTSA, MRPL17, PHB1, TXNL4A, MRPL16, LY6E, RWDD1, PSMB6, SLC25A3, RBIS, PRDX4, RAC1, RPL37, PAM16, CIAO2B, ZDHHC12, RPL24, MLF2, NAXE, CDC34, NUTF2, SLC39A4, MT2A, POLR2H, SMIM19, PARK7, PPIB, H3-3B, RPS16, CRIP1, NBL1, BUD31, MSLN, TSPAN8, RPL26, GADD45GIP1, RPL3, TAX1BP3, STARD10, PGRMC1, TOMM20, IER5L, BAX, MTLN, GNAS, ECI1, TUBB2A, HEBP2, DAD1, MAF1, MICOS10, RPS15, RPS9, ST13, EFNB1, COA4, RTRAF, PYCARD, SBDS, ISCU, APOC1, ZNF511, PHB2, MRPL22, RBX1, DNPH1, RPS29, KRT10, CEBPD, LRP10, RAC2, FUOM, ECH1, BCAP31, CD81, CLU, UQCC2, PPIA, NEDD8, COPE, CFL1, PSAP, NAP1L1, RNH1, LSM4, NUDT8, CCT3, ATOX1, OLFM4, ATP6V0E1, MRPS34, NDUFA7, POLR2L, SRP14, HLA-B, POLR2I, SMDT1, PSME1, ATP5MJ, SOX9, PA2G4, LGALS9, NDUFAF4, TST, TUBA1B, TKT, PSMC5, UBC, MDK, PSMB1, SPINT2, PYCR1, YBX1, ZFP36, RPL28, ZNF593, LYZ, WDR83OS, PFDN6, RPL23A, LYPLA2, MRPL4, SNRPD2, MRPL14, CLDN23, UQCRHL, NDUFB10, FMC1, S100A2, MRPL40, MRPS7, VDAC1, HSP90AA1, RPL6, RPLP0, CTSC, PFDN2, TMEM147, TMEM258, S100A13, RPL11, CEACAM6, MT-CO3, MT-ATP6, RPLP1, AURKAIP1, MT-ND5, SELENOS, EI24, CEBPB, NMB, CACYBP, MDH1, CSNK2B, PSMA3, TMEM50A, HSP90AB1, CSMD1, EIF3I, RPS11, SYNGR2, B2M, EXOSC4, MRPL32, RUVBL2, RASSF7, PSME2, COXFA4L3, SSBP1, SNRPG, TNFRSF12A, ALDOA, HSD17B10, RPS21, TOMM5, TRAPPC1, MAZ, PRR7, UQCRH, COPS6, PSMB5, LMTK3, NDUFS8, MGST1, IMPDH2, IL32, ATP5F1A, BOLA3, UQCR11, AGPAT2, SIVA1, PGAM1, ARPC1B, TMSB10, NDUFB8, RPS19BP1, RPL23, ATP5MG, BBLN, ZNF524, METTL26, VPS28, POLDIP2, SNU13, REG4, UBE2L3, H3-3A, COPZ1, MGST3, TRMT112, COX7C, NME4, MT-ND4, CAMK2N1, CD74, CENPX, PET100, MT-ND2, MT-ATP8, SMIM26, SPINK4, SNRPE, KRT19, RPL26L1, HCFC1R1, NOP10, ARF1, HMGB2, RRAS, PHGR1, STUB1, GLRX5, SSR2, NDUFAF3, OST4, TMUB1, SSNA1, NDUFS5, CTSS, CALM3, DMAC1, SOX4, RBM42, UBL5, PPA1, BSCL2, UBXN1, TIMM8B, GSTO1, TRAPPC5, ATP5MK, ARPC3, SEM1, CBX3, TMEM205, FXYD5, LGALS4, UBE2C, NDUFA6, ALYREF, ADIRF, MRPL38, FBL, SERF2, FOS, PEBP1, NHERF1, COMTD1, RPS8, TMEM160, GPX4, COTL1, IER3IP1, AP2M1, NHP2, MRPS21, MRPL51, ARL6IP4, MYL12B, GPS1, SERBP1, ALDH3A1, PSMA4, ECM1, PCBD1, TAF10, KLF2, TUBB4B, CHURC1, GNG5, FAM162A, RPL18A, CLTB, SLC33A2, SLC1A5, AP2S1, MT-ND3, HMGB1, ALG3, NOP16, RPS4X, FAM174C, HPDL, ERG28, RPL22, CCT5, PTMS, RPS7, SHMT2, BCL7C, PIGR, SMIM22, RPS19, PFN1, ABHD14B, RPS14, NDUFV2, IER2, KRT8, NUDT1, PSMB10, NDUFA3, PRSS8, POMP, TMEM256, PSENEN, ZNHIT1, MAGOH, MUC1, GNB2, ATP5PB, RAN, UBE2M, RPS15A, ATP5ME, TMEM54, ADI1, CCDC124, DYNLT1, CYC1, S100A16, SLC16A3, FDXR, ACTB, EMC6, NDUFS6, MRPL28, MRPL27, SCO2, SH3BGRL3, LCN2, BTF3, KRT7, POLR2E, S100A11, SDF4, CALML4, CD99, TRIR, RHOB, COPS9, RPS12, CHCHD1, NDUFC2, ETHE1, ATP6V0B, TPRKB, RPS25, LSM7, TMEM59, GSN, GSTM3, GPX1, IFI27L2, HSPB1, HSPE1, ZNF703, AP1S1, NPC2, SNRPC, LLPH, EIF5A, PCBP1, NCBP2AS2, NDUFA13, NPDC1, MAP2K2, POLR2K, SET, CITED4, RPL34, SDF2L1, MRPS24, MZT2A, UQCRC1, RAB25, GPX2, MRPL47, ACTG1, RPL12, PSMD8, PPDPF, MRPL24, TSPAN1, ANTKMT, NME1, SLPI, NDUFAF8, EEF2, PRDX6, PFDN5, FIS1, NDUFB6, SNRPB2, EEF1B2, NDUFA1, TUSC2, KLK7, HNRNPA0, ATP5F1D, CHCHD2, CD59, COX5B, TXN2, RPL36AL, TPT1, TUFM, LSR, UQCRB, JOSD2, PHLDA3, MIEN1, NDUFB2, PFDN4, PSMB8, CAPG, AOC1, MARCKS, IFI30, FAU, RSL24D1, SNRPA, PHLDA2, RPL21, BSG, LAD1, MRPL52, BRK1, YIF1A, CIST1, NDUFB11, KLK6, COX6B1, JPT1, SLIRP, MRPS2, POLR2F, ELOB, CHMP2A, NAA38, EIF3G, CRB3, TFF3, PLP2, HSBP1, GUK1, SF3A2, RPL39, CD320, CKS2, GHITM, ELOVL1, ELF3, GDF15, NDUFB7, TUBA4A, COA3, TMEM238, SIGMAR1, SCAND1, C15orf61, RPL22L1, RPN1, STOML2, ARPC5, ODAM, MYL6, SRM, FXYD3, METTL5, PDIA4, ROMO1, ATF4, UQCC3, RPS17, PYCR2, COX6A1, TMEM70, KRTCAP2, ATP5MF, EEF1G, GRN, EFHD2, H1-10, SCD, HINT1, TMEM14C, PGK1, C19orf53, ELOC, VKORC1, ATP6V0C, H4C3, RPS24, GTF2A2, COMMD6, ADRM1, SERP1, TIMM10, MCRIP2, CCT7, CUTA, CD68, CANX, ABRACL, ALDH2, GGCT, AKR1C3, MRPL21, HDGF, TFF1, EDF1, MT-CO1, F12, CST3, CIB1, OAZ1, TOMM6, DUSP23, HMGN2, SNRPD3, RPL14, EBP, NUDT14, ERP29, EIF4EBP1, EEF1D, CTSD, TMEM219, RPL41, NOP53, NOL7, RSL1D1, PERP, COX17, FAAP20, MT-CO2, CLDN4, RAB11A, TOMM22, TMEM230, PRMT1, SSB, ARF5, MT-ND1, CBR1, SOCS3, PTRHD1, ATP6V1G1, ATRAID, PTMA, H2AZ1, GCSH, SNRPD1, FKBP4, MMP24OS, MRPL12, TIMM13, RPL13, C19orf33, UBB, HIGD2A, SEC11C, TMEM208, TMED9, MRPL20, H2AJ, CYBA, ARL6IP1, MRPL18, CHCHD5, PPP1R1B, RPS13, EMC4, PSMB2, KLK10, TPM3, SSR4, UFC1, PRKCSH, COXFA4, KIAA2013, RANBP1, RPS23, PCYT2, COA6, TALDO1, PPP1R14B, CAPNS1, RPS26, TECR, LGALS3, COX16, COMT, EPCAM, SLC25A1, TIMP1, ZYX, ZNF706, DDT, ADAM15, MT-ND4L, ECHS1, BLVRB, NUCKS1, SQSTM1, PLAUR, UXT, SNRPB, MRPL36, RPL5, LMAN2, KLK8, DBI, MRPL43, UQCC5, CALM2, KRTCAP3, ALKBH7, TRIM28, TIMM17B, RAB5IF, SF3B6, NAPRT, DRAP1, COX14, TAGLN2, TWF1, PNRC1, ATP5PO, RBCK1, RPS18, PRDX3, TACSTD2, SPINK1, AGR2, FKBP8, NSA2, GTF3A, RPL19, RABAC1, UQCRQ, RRS1, MPC2, TSTD1, TSPAN3, PRSS2, RPL36, TPI1, RACK1, SHARPIN, TSPO, RPL29, SLC67A1, SFN, POP4, PPP1CA

Column: mmc3.xlsx-Sheet1-gene
Genes (1224): PAWR, BRD4, PIAS1, ANLN, NCKAP1, MGAT5, TEX9, HMGA2, ALMS1, SPIDR, EHBP1, TLK2, GTSE1, LRP8, ATE1, LRIG1, NOC3L, PDE7A, XRN2, UBE3C, CEP152, PCSK5, SUZ12, RPAP2, NUBPL, TCF12, ETV6, XPO4, CMTM8, HAUS6, ACBD6, TNPO1, CHD7, ANKHD1, CTDSPL, MAN1A2, KANK1, ST7L, GPR39, FAT1, ARID1B, CD44, GPATCH8, RERE, UCK2, HIBCH, USP12, TASP1, EIF4G3, SPATA6, LYN, PPP2R5E, FAM135A, RBBP8, ABR, ARID2, MIS18BP1, LRRC8D, EXO1, KIF4A, GATAD2A, AXIN2, DOCK7, GLIS3, H1-5, POLQ, TCF7L2, DDB2, SDCCAG8, ZNF519, LMNB1, CAPRIN1, FTO, MGME1, ZNF654, TK1, AOPEP, MSH3, PTBP2, SMC1A, XRCC2, TULP4, DLG1, ARHGEF11, GPATCH2, CEP83, CBFB, SCAF11, BBX, RBM15, CCSER1, GALNT10, DEPDC1, RAD54B, ASAP1, FANCB, FIRRM, SCAI, MAPK1, GATA6, BCKDHB, FBXL17, HEATR1, DDX42, PHLPP1, ZNF148, KIAA1671, SYNPR, TSC22D1, FAR2, CDIN1, MID1, AGPS, KNL1, SLC20A2, ANAPC10, ATM, XPO1, LRPPRC, DERA, CMSS1, ZNF236, MYO19, ZNRF3, UBA2, MECOM, SEL1L3, BMPR1A, TNIK, ZFHX3, CEMIP, DYM, MYO10, NEDD4L, TOPBP1, DEPDC5, AGFG1, MNAT1, BIRC6, FBXW11, TAF3, NR6A1, PPP2R2A, RBPMS, MAP4K3, TRIP12, SMC4, RBFOX2, LYRM4, BICD1, GALNT7, PRC1, SLF2, PAN3, WDR70, GPHN, SETD2, RALGAPA1, RCOR3, NUFIP2, CUL4A, CCNY, PHACTR4, TBCK, MED13L, CCDC18, MLXIP, MARK3, ANAPC1, SMC6, EMSY, RALYL, MTUS1, MIPOL1, TPX2, GPSM2, HUWE1, ENOX2, BAZ1A, ANKRD17, ASH1L, NUP50, DTNB, TTF2, AUH, TOX3, WDR76, RBM27, PIK3CB, KIF18B, KNTC1, USP31, RACGAP1, ATG7, ANKRD36B, CSE1L, PCSK6, SLC44A1, TYW1, ASCC3, SMG1, TMEM131, LRIG3, MAD1L1, MFHAS1, CDC6, ARHGEF3, BICDL1, INCENP, PABIR2, NDC80, CHEK2, CMTM4, GALK2, ARB2A, KCNQ1, INSR, R3HCC1L, RRM2, SUPT3H, AFG2A, SAE1, KIF14, PRELID2, NAA15, ESRP1, CABIN1, TRIM33, INTS8, VAV2, COP1, LSAMP, CLTC, UBE3A, CIT, PLCE1, POLA1, ATR, MSI2, DDX11, SIK2, COMMD10, NFE2L2, CTBP2, WWP1, CPAP, NFIA, GIGYF2, SKA3, NAA25, ARHGAP10, TEX2, MTHFD1L, TMEM181, HS3ST5, AP3B1, PCM1, NUF2, CEP95, FAF1, MCM10, PLEKHA6, RFX3, ASTN2, METTL8, C21orf58, TDRD3, DTL, PITPNC1, SDK1, KPNA3, TNFAIP8, ILF3, ASPH, KAT6A, TPP2, MYB, VRK1, RABEP1, PHIP, MMS22L, SRGAP2, VGLL4, SLC71A2, BLM, BABAM2, ANKRD10, STARD13, TRIM24, PTPN12, PPP3CA, KANSL1, CEP43, CREBBP, MGMT, TAF2, DAP, STK4, PHTF2, FGFR2, KITLG, SRSF2, IGF2BP3, NAA16, RAD51B, SLC9A2, MRTFB, PUM3, ZNF107, TBC1D31, NDC1, HNRNPDL, SHROOM3, NFIC, SEMA6A, MAGI1, USP37, LRBA, PIP5K1B, PBK, TBL1XR1, DAP3, PIK3C2G, ARHGAP32, BTBD9, BPTF, BTAF1, ZNF518A, CTDSPL2, IPO5, CHD9, TCF20, SGO2, POC1A, ZNF638, GRHL2, PDE4D, U2SURP, PRKDC, BRWD1, GEN1, MTBP, DHFR, SCAPER, ARID5B, STK33, RALGAPB, SH3RF1, SLC35D4, NSD3, PRKCA, PPME1, DIAPH3, PDS5A, MELK, PRMT3, CDK13, PDE8A, ELF2, XPO7, ADNP, GABPB2, C1orf159, PBRM1, SNX5, JMJD1C, PPP3R1, OXR1, CENPP, C1GALT1, XPO6, SPPL3, TENT2, SUCLG2, ATF7IP, E2F7, CAMKMT, FANCA, DROSHA, THOC1, NT5DC1, CCDC66, COBLL1, ZNF407, PCID2, SEC63, TAF15, ZRANB3, RIF1, NEDD1, DOCK9, SPATA13, SLC12A2, FNIP1, HELLS, NSRP1, CCDC50, MAPKAPK5, CENPI, AHCTF1, POFUT3, NCOR1, TNKS, DNAJC3, FNBP4, PIP4K2A, ANKIB1, SGO1, CCDC138, DDX55, QSER1, IPO11, SAMD12, TICRR, CHRM3, LIN52, CEP85, PTPRJ, MBNL1, MED14, REV1, PSMD1, CSTF3, ANKH, ZFR, ZDHHC14, TOP2A, FGD4, AP2B1, TCERG1, REEP3, MYO5C, CCSER2, TRA2B, HP1BP3, PDZD8, RNF168, POLE2, USP32, DGKD, SESN1, SRSF4, ORC6, MEF2A, ARHGAP21, PCNT, TLN2, PPFIA1, PMS1, PCCA, EPHB2, MET, DEK, CCAR1, MARCHF7, FAM110B, FRYL, KDM3B, ATP9B, DIAPH1, DIP2B, TANC1, POLD3, LIMS1, GTF2F2, FNDC3B, CDC73, MKI67, SRPK2, ATAD3B, LDLRAD3, PTPRA, ZMYND11, PRIM2, KIF15, PPP6R3, PSMD14, CCDC14, PIF1, SGMS1, ARHGAP11A, CEP295, PLEKHA5, CDCA2, METTL15, ZNF292, CKAP5, ZNF678, GTF2E2, INPP4A, LUC7L3, CCDC93, IQGAP3, LARGE1, PLCB4, RELCH, GPBP1, LARP4B, RALGAPA2, REV3L, PIGN, HERC2, NCOA1, ZFPM1, NASP, ACSL3, H3C8, APBB2, TYMS, STK3, STXBP6, FOXK2, POU2F1, SIPA1L2, CABLES1, SVIL, UACA, ZCCHC7, NKTR, SMG6, MIPEP, CDYL, SMARCC1, ARHGAP35, TBCD, CHN2, ABCC1, ANKRD28, USP13, PTPRK, PRRC2B, AATF, SLC22A23, BACH1, ANKRD11, ECT2, PSPC1, UVRAG, CCDC171, TSEN2, ZFAND3, EP400, CHTF18, APP, SETD3, CD2AP, MSH5, CMIP, SUPT16H, GINS1, KIF2C, FGGY, STAG2, QTMAN, PPP1R12A, KIAA1958, VOPP1, DIS3L2, CFAP44, MAGI3, RSRC1, FOXN3, SFMBT1, ATXN1, DDX17, PPM1L, PARD3B, UBE2G2, LIMK2, CCNB1, ATRX, NUP205, PPM1D, ANO6, MICU2, NOL10, FOXP1, ARGLU1, CHCHD3, UNC13B, CIP2A, HLCS, SENP6, GMDS, DACH1, STAU2, SRBD1, RREB1, PRLR, RNGTT, NUP214, STK39, NUP98, COA1, ZNF124, SINHCAF, CADPS2, PTPRN2, CFDP1, LGR5, MAT2A, TBC1D4, IARS1, ECPAS, FUT9, TMEM245, FOXJ3, DBF4, SMCHD1, E2F3, DSCC1, MRPS27, VKORC1L1, FARSB, SLK, DHX15, VPS13C, UBE3D, CDC45, TFDP1, RBM26, STRBP, PRDM16, MDM2, DDX10, NFATC3, EXPH5, RAPH1, RGS3, RTN3, NUSAP1, NF1, ATG10, LCLAT1, MAP7, FRMD5, UBE2K, NVL, UMAD1, INVS, VTI1A, SPATS2, MCM4, CLASP2, INO80, SRSF10, RNF43, SLC25A40, RAI1, ENOSF1, HOMER1, PTCHD4, PPP1R12B, IPO9, SMC5, RPRD1B, RPRD2, PSMA1, FARS2, MLLT3, TNS3, EIF3H, ZFX, CENPC, ARMH3, RIC8B, MYO9A, PLCH1, NFIB, IGF1R, TTC39C, UPF2, NRIP1, URI1, SLC4A7, VWA8, DENND1A, CACNA1D, ROCK2, PDXDC1, MAP3K4, SLC38A1, DPH6, H2AC11, PCBD2, PARPBP, SLC4A4, KMT2C, CTCF, MLLT10, H3C2, XPR1, KIF20B, CCNF, RPTOR, SLC38A11, SAMD5, CRACD, ARHGAP19, ZNF644, IQGAP2, HJURP, SCAF8, AFDN, NSMCE2, UBAP2, PCNX2, LRCH1, TONSL, DICER1, PRP4K, MED13, KIFC1, USP36, LRRK1, ZNF736, EML4, DNA2, SESTD1, TTLL5, TRAPPC9, CEP128, FAM169A, MTR, WDR90, TMEM135, STIL, ATL2, EGFR, SMPD4, BARD1, CDCA7, USP3, ATXN2, NPAS2, RAP1GDS1, GATAD2B, H2AC20, PARD3, CENPK, MROH1, COG5, RB1, BUB1, SMARCA4, LBR, AGAP1, CRYBG1, MPHOSPH9, WDR43, CDK8, NUDCD1, EWSR1, FANCI, SLX4IP, MYO1D, FHIT, ZNF695, ME2, SPECC1L, LIN9, MAPK8, PPARG, MCPH1, HSPH1, TMPO, BRI3BP, SETD5, AHI1, LAMB1, SIPA1L1, PINX1, RBM33, CDK1, RAD18, NCAPD3, CEP72, PTDSS1, PREP, THOC2, SNX13, POLR2J3, PTPN2, HMMR, ROR1, RANGAP1, ULK4, NFXL1, CDCA4, HDAC4, YEATS2, LHFPL2, AGPAT5, CPSF6, MOB3B, SNTB2, KIF13A, CERT1, ARHGAP26, SRSF11, CHAF1A, CARD18, HMGB2, TUBGCP3, SEPTIN9, WDHD1, THADA, RASA2, CEP350, TMCC1, RAVER2, MCM8, IQCB1, IMMP2L, HNRNPH1, SMAD4, NBAS, TRMT11, FAR1, CEMIP2, G2E3, FANCC, LIG1, GNAQ, MAML3, USP24, OLA1, MAST2, WEE1, SF3B3, LMBR1, HNRNPC, CDK6, SSH2, ATXN10, SUGP2, PDS5B, MAPKAP1, TBC1D5, RNF38, DEPDC1B, SCMH1, ZC3H12B, SHANK2, CENPF, RABGAP1L, TPD52, DGKH, CEP120, BUB3, EXOC4, MBD5, MYCBP2, CUL1, PCDH7, TRAPPC10, PPP2R2D, SASS6, KIF23, SLMAP, DOCK5, BCL11B, SLC7A1, OSBPL3, NSD2, FBXW7, RAPGEF5, SRRM2, CEP192, CENPE, RAD21, VPS13B, PPP6R2, NUP107, AGO2, DMBT1, EHF, NUP160, ELOVL6, VMP1, WRN, NAALADL2, SPIN1, TTK, CDKAL1, FBXO42, PLEKHS1, NSD1, CELF1, ATP11A, ZFP91, R3HDM2, RHBDD1, BRIP1, TTC13, PKD2, MDN1, AKAP11, EXT1, ATAD2, SYNE2, ME1, MIB1, PTEN, MYO9B, NRF1, ETS2, ERI3, TARBP1, CUX1, SIK3, RBL1, KDM6A, PDE3B, ORC5, INTS7, ATP2C1, TENT4A, RAPGEF6, ABCC4, FNIP2, METAP1, FCHO2, WDR33, ATP11C, PRR14L, NOS1AP, EEFSEC, DHX9, PHF3, UHRF2, PAXBP1, SENP5, HPCAL1, SLC25A13, USP15, KIF24, PLEKHA7, CAMK2D, RTTN, MAP3K21, ANKS1A, UGGT2, NUCKS1, NUP85, TTC17, CSTPP1, ATG5, LRRFIP2, PUM2, SPTBN1, RECQL4, TBC1D1, CEP55, PHACTR2, UBE2E3, CASK, MDM4, CYRIB, ELP4, R3HDM1, LARP1B, USP10, MAP4K4, G3BP1, SRSF7, MEIS2, LGR4, ITPR2, DIDO1, USP34, ARHGEF7, DIAPH2, MAPK14, AGTPBP1, SFPQ, FOCAD, NHSL1, SASH1, ZGRF1, GSTCD, PDSS2, ZDHHC20, MBNL3, CHCHD6, RUNX1, PYGB, GFM2, GSK3B, PPP1R13B, CDC42BPA, CDK5RAP2, DGCR8, ADGRA3, SYK, TRRAP, SETX, TRAF3, TENM4, HIBADH, NUDCD3, STAG1, LCORL, CDC7, CKAP2, DDAH1, ENAH, PRAG1, POLE, UIMC1, FMNL2, ENC1, ZMIZ1, DNMT1, PDSS1, SCLT1, PTPN11, MAP3K5, NUP54, ANK3, UBAC2, BRD8, BUB1B, SMYD3, FAM13B, BORA, EXOSC8, SFSWAP, TAF1D, WNK1, XRCC5, VPS13A, RASAL2, KIF18A, NCAPG2, ABL1, PKP4, CNOT1, FUT8, TM7SF3, MAP4, BRCA2, CERS6, HERC1, KIF16B, NOP58, GALNT2, SRPK1, LARS1, TEAD1, UBR5, SREK1, SHPRH, REPS1, MTCL1, DCUN1D2, PEAK1, PIK3R1, ARID1A, RAD54L, ANKLE2, KIF22, ASAP2, FNDC3A, KANSL3, HECTD4, XRCC4, PUS7, PUM1, ZBTB20, MRTFA, CASP8AP2, LPP, EZH2, ORC3, GTF3C5, KPNA1, EHMT1, CHLSN, RFC3, MED27, JARID2, DOCK1, PHKB, HS2ST1, POC5, XRCC3, KIF11, KPNA2, ITPR3, SP3, ADAM10, WDR27, CLSPN, WWP2, DLGAP5, SYBU, SLC39A11, STIM2, ARHGAP11B, ASPM, PCNX4, MTAP, BAZ1B, SND1, MCM9, NUP153, HNRNPR, FANCD2, CCDC150, MICAL3, ADD3, CLYBL, TGFBR2, KDM4C, SH3D19, PTK2, DNAJC1, LCOR, MKLN1, SCML1, VPS13D, TPR, CLASP1, ADK, KIAA1328, DYRK1A, ARHGAP6, SERGEF, SS18, MRE11, RFX7, HDAC8, TMEM117, CLCN5, TNPO3, CSPP1, ACTR3C, ACACA, GPC5, FOXM1, PRH1, CCDC57, ESCO2, FAM53B, WAPL, SCFD2, UBE2G1, ANKRD36, USP48, H1-3, ME3, WWOX, NUP58, S100PBP, CDCA8, ARHGEF28, NIPBL, LARP1, PIBF1, MYBL2, MSH2, FANCL, NCOA2, ZNF609, TRIO, PTPN14, BDP1, CARMIL1, CADM2, CENPU, WDR7, PRKCE, NOTCH1, ZZZ3, PIAS2, FAM120B, EFCAB11, GAS2L3, MOCOS, TBC1D22A, IPO7, PSD3, ADAMTS17, PLEKHA1, COLGALT2, SPC25, BRCA1, NCAPD2, PLXNA2, TRPM7, MACROD1, TLK1, ERC1, ERI1, FUS, CDC25C, CCNE1, ATAD5, RFWD3, TNRC6A, EIPR1, MCU, RSRC2, SKI, NDUFAF6, ANAPC5, WAC, GMPS, RBM6, SMG7, DAZAP1, DCP2, SERINC5, RGL1, HNRNPA2B1, EPB41L2, NAP1L4, CADPS, C1orf21, RPS6KB1, NUP93, PTPN4, MAP3K20
